Paper: PMC6081940
Gene lists read by software from the paper's tables and supplementary files (Rummagene). Names were converted to human gene symbols, whatever the organism studied; row order is not kept.

Column: 12943_2018_872_MOESM6_ESM.xlsx-Top_50_features-NAME
Caption: was determined and shown by heatmap (Additional file 5: Figure S5A and Additional file **6**)  Table S1. The top 50 genes co-expressing with SPAG5 in HCC samples were shown. (XLSX 14 kb)
Genes (98): AADAC, ACYP2, ADH1B, ALDH2, AOX1, APOC4, AQP9, ARHGAP11A, ASPDH, BOK, BUB1, CCNB2, CCNF, CDC14B, CDC25C, CDC37L1, CDC45, CDC6, CDCA5, CDK1, CFI, CPB2, CUX1, CYB5D2, CYP27A1, CYP2E1, CYP3A4, DHRS12, DSN1, DTL, E2F8, EMCN, EME1, ERMAP, EVA1A, EXO1, FAM43A, FANCI, FOXM1, FXN, GABARAPL1, GINS1, GNA14, GPHN, HIBADH, KCNJ8, KCTD21, KIF18B, KIFC1, LMNB1, MAT1A, MCM10, MCM2, MCM5, MELK, MMAA, NADK2, NCAPG, NDC80, NDUFAF1, NEK2, NUDT6, NUF2, NUSAP1, OIP5, PACRG, PDE2A, PLK1, POLQ, PRC1, RAD51, RAMP3, RANBP3L, RFC4, RMDN2, RRM2, RUMY2, SBDS, SGO1, SKA1, SKA3, SLC13A5, SPAG5, SPC25, SPRYD7, TICRR, TIMP3, TK2, TMEM88, TOP2A, TPRG1, TPX2, TROAP, TTK, UBE2T, VPS36, ZFYVE21, ZWINT
